Paper: PMC13713300
Source: Rummagene, which extracts columns of genes from supplementary tables. Genes are given as human symbols even where the study used another organism, and not in the table's order.

Column: v1.xml-Table_2-Gene_symbol
Genes (7): CXCL8 HNF4A MMP9 PLAUR SERPINE1 SLC10A1 SPP1
